Paper: PMC9188234
Source: Rummagene, which extracts columns of genes from supplementary tables. Genes are given as human symbols even where the study used another organism, and not in the table's order.

Column: 12974_2022_2507_MOESM1_ESM.docx-0-Gene
Caption: from the hippocampus using the RNeasy Mini kit (Qiagen, Valencia, CA, USA). Extracted RNA (**1**)  Additional file 1. Additional Information and Additional Tables S1–S5
Genes (8): GAPDH, S100A10, EMP1, CD109, CFB, C3, MX1, GGTA1
